Paper: PMC2195721
Source: Rummagene, which extracts columns of genes from supplementary tables. Genes are given as human symbols even where the study used another organism, and not in the table's order.

Column: 99-1262.nxml--Transcript
Caption: and 20 pM of each primer. Sequences of primer pairs used are given in **Table**  Sequences of Primers Used for PCR Amplification of cDNA Derived from Chemokine Receptor/Chemokine Transcripts, and Sizes of ProductsCCR1CCR2CCR3CCR5CCR6CCR7CXCR4MIP-3αMIP-3ββ-actin
Genes (7): CXCR4, CCR7, CCR2, CCR3, CCR5, CCR1, CCR6
